Paper: PMC12895968
Gene lists read by software from the paper's tables and supplementary files (Rummagene). Names were converted to human gene symbols, whatever the organism studied; row order is not kept.

Column: 12979_2026_558_MOESM1_ESM.xlsx-Sheet1-Unnamed_0
Genes (21): CCR6 CD69 CCR7 NFKB1 TOX2 MAP3K7 CD3G SELL CXCR3 TOX IL23R NR4A3 LAG3 CARD9 BCL10 CTNNB1 TRAF6 CD44 TCF7 ICOS PDCD1
